Paper: PMC11351541
Source: Rummagene, which extracts columns of genes from supplementary tables. Genes are given as human symbols even where the study used another organism, and not in the table's order.

Column: biomimetics-09-00500.nxml-Table_A5-Function; biomimetics-09-00500.nxml-Table_A6-Function; biomimetics-09-00500.nxml-Table_A11-Function; biomimetics-09-00500.nxml-Table_A12-Function
Genes (10): F3, F7, F5, F10, F12, F8, F11, F9, F2, ATP5PF

Column: biomimetics-09-00500.nxml-Table_3-No
Genes (7): F12, F10, F8, F5, F3, F11, F7
